Gene lists read by software from the paper's tables and supplementary files (Rummagene). Names were converted to human gene symbols, whatever the organism studied; row order is not kept.

Genes (9): CD14, IRAK2, IRAK4, IRF3, TLR1, TLR2, TLR3, TLR4, TOLLIP
Column: fimmu-04-00338.nxml--Gene
Caption: has focused most heavily on differences in hormone receptor expression (2). Barnholtz-Sloan et al. (**1**)  Prevalence of selected innate immunity sequence variants and their functional consequenceTLR3TLR4TICAM1 (aka TRIF)IRAK2CD14IRAK4TLR2TLR1TOLLIPIRF3

Paper: PMC3810674
